Gene lists read by software from the paper's tables and supplementary files (Rummagene). Names were converted to human gene symbols, whatever the organism studied; row order is not kept.

Genes (30): SLC30A8 WFS1 TCF7L2 PAX4 PTPRD VPS26A CDC123 FTO KCNK16 JAZF1 SRR KCNQ1 ARAP1 KCNJ11 ZFAND3 MAEA PPARG TENM4 AP3S2 KLF14 HMG20A TP53INP1 RBMS1 TSPAN8 IGF2BP2 YKT6 ZFAND6 MAF CDKAL1 UBE2E2
Column: srep23266.nxml--Repaglinide
Caption: of glycated haemoglobin (ΔHbA1c) ≤ −0.5%, or the P values < 0.2 (shown in **Table 1**)  Selected SNPs for the genetic score calculationGene/locationPPARGIGF2BP2WFS1ZBED3-AS1CDKAL1KCNK16YKT6KLF14JAZF1PAX4PTPRDVPS26ATCF7L2ARAP1KCNJ11TENM4TSPAN813q31.1ZFAND6AP3S2MAFSRRRosiglitazoneGeneRBMS1near GRB14UBE2E2MAEAZFAND3TP53INP1SLC30A8CDC123KCNQ1HMG20AFTO

Paper: PMC4794654
